Paper: PMC11103891
Source: Rummagene, which extracts columns of genes from supplementary tables. Genes are given as human symbols even where the study used another organism, and not in the table's order.

Column: 12967_2024_5287_MOESM1_ESM.docx-2-Antibody_name
Genes (8): VEGFA, MUC1, NSUN2, ALYREF, MMP9, MMP2, PECAM1, YBX1
